Paper: PMC11950767
Gene lists read by software from the paper's tables and supplementary files (Rummagene). Names were converted to human gene symbols, whatever the organism studied; row order is not kept.

Column: BLOODA_ADV-2024-014209-mmc1.pdf-45-Unnamed_1
Genes (6): KRAS, NOTCH1, NRAS, PTEN, TP53, USP7

Column: BLOODA_ADV-2024-014209-mmc1.pdf-47-Gene; BLOODA_ADV-2024-014209-mmc1.pdf-50-Gene
Genes (7): CCDC88A, CNOT3, IL7R, KRAS, NRAS, TP53, USP7

Column: BLOODA_ADV-2024-014209-mmc1.pdf-48-USP7; BLOODA_ADV-2024-014209-mmc1.pdf-51-USP7
Genes (5): CNOT3, IL7R, KRAS, NRAS, USP7

Column: BLOODA_ADV-2024-014209-mmc1.pdf-49-NRAS; BLOODA_ADV-2024-014209-mmc1.pdf-52-NRAS
Genes (5): CNOT3, KRAS, NRAS, TP53, USP7

Column: BLOODA_ADV-2024-014209-mmc1.pdf-63-Gene; BLOODA_ADV-2024-014209-mmc1.pdf-74-Unnamed_1; BLOODA_ADV-2024-014209-mmc1.pdf-77-Gene
Genes (8): CCDC88A, CNOT3, IL7R, KRAS, NRAS, NT5C2, TP53, USP7

Column: BLOODA_ADV-2024-014209-mmc1.pdf-64-USP7; BLOODA_ADV-2024-014209-mmc1.pdf-78-USP7
Genes (7): CCDC88A, CNOT3, IL7R, KRAS, MSH6, NRAS, TP53

Column: BLOODA_ADV-2024-014209-mmc1.pdf-75-CNOT3
Genes (7): CCDC88A, CNOT3, IL7R, KRAS, MSH6, NRAS, USP7
